Source: Rummagene, which extracts columns of genes from supplementary tables. Genes are given as human symbols even where the study used another organism, and not in the table's order.

Genes (25): CTSL FABP2 IL1RN DCN CXCL1 ADM CEACAM8 ACE2 TEK HMOX1 HAO1 BOC IL27 IL18 CCL3 ANGPT1 CCL17 CD40LG CTRC IDUA ADAMTS13 IL36R IL17D AGRP CA5A
Column: 41537_2025_633_MOESM1_ESM.pdf-3-Abbreviation

Genes (35): MMP12 PRSS8 STK4 IL16 IKBKG PRSS27 REN SOD2 SRC CD84 PARP1 AMBP CD4 SELPLG NPPB GLO1 PGF PAPPA MMP7 PDCD1LG2 KITLG SPON2 IL6 LPL SERPINA12 LEP MARCO TGM2 SLAMF7 ITGB1BP2 PTX3 HAVCR1 SORT1 XCL1 PRELP
Column: 41537_2025_633_MOESM1_ESM.pdf-4-IL-4RA

Genes (10): VEGFD TNFRSF11A VSIG2 TNFRSF13B MERTK TNFRSF10A THPO THBS2 TNFRSF10B TF
Column: 41537_2025_633_MOESM1_ESM.pdf-5-TM

Genes (14): IKBKG CEACAM8 CCL17 THBS2 ANGPT1 STK4 ITGB1BP2 DECR1 CA5A GLO1 CD40LG SRC CXCL1 HAO1
Column: 41537_2025_633_MOESM1_ESM.pdf-7-Unnamed_0

Genes (19): IDUA IL1RN PARP1 ADM DCN NPPB CD84 IL4R PAPPA PRSS8 HMOX1 REN SPON2 TGM2 CD4 SOD2 FABP2 CTRC IL17D
Column: 41537_2025_633_MOESM1_ESM.pdf-8-IL1RL2

Genes (22): PRSS27 KITLG MMP12 IL16 TNFRSF11A LEP IL27 VSIG2 PTX3 XCL1 THPO IL18 MMP7 HAVCR1 PRELP AMBP PGF SORT1 PDCD1LG2 MERTK IL6 ACE2
Column: 41537_2025_633_MOESM1_ESM.pdf-9-TNFRSF13B

Genes (13): TNFRSF10A MARCO VEGFD SLAMF7 CTSL LPL AGRP SELPLG SERPINA12 TNFRSF10B BOC TF TEK
Column: 41537_2025_633_MOESM1_ESM.pdf-10-CCL3

Genes (16): SRC AGRP PTX3 HAVCR1 ACE2 SELPLG IL6 IL4R PARP1 SPON2 XCL1 IL1RN AMBP MMP12 CEACAM8 TGM2
Column: 41537_2025_633_MOESM1_ESM.pdf-11-Biomarker

Genes (19): TNFRSF11A STK4 IKBKG PRSS8 LEP ITGB1BP2 SOD2 THPO TNFRSF10B CCL17 IL17D GLO1 MMP7 PGF THBS2 CA5A LPL SLAMF7 FABP2
Column: 41537_2025_633_MOESM1_ESM.pdf-12-IgG_Fc_receptor_II-b

Genes (21): TEK IDUA IL36R CD40LG VEGFD ANGPT1 CTSL PRELP TF HMOX1 HAO1 MARCO PAPPA DECR1 DCN ADM TNFRSF13B TNFRSF10A SERPINA12 REN IL27
Column: 41537_2025_633_MOESM1_ESM.pdf-13-CD4

Genes (13): SORT1 CCL3 PRSS27 MERTK BOC CD84 PDCD1LG2 CXCL1 CTRC VSIG2 IL18 IL16 ADAMTS13
Column: 41537_2025_633_MOESM1_ESM.pdf-14-SCF

Genes (13): STK4 CD40LG PARP1 HAO1 CXCL1 IKBKG THBS2 CCL17 SRC CEACAM8 DECR1 GLO1 CA5A
Column: 41537_2025_633_MOESM1_ESM.pdf-15-Biomarker

Genes (20): TGM2 PAPPA IL36R SOD2 ITGB1BP2 HMOX1 IL1RN PRELP FABP2 ADM IL17D IL4R LEP DCN CD84 CTRC IDUA CD4 PGF SPON2
Column: 41537_2025_633_MOESM1_ESM.pdf-16-ANGPT1

Genes (20): IL27 KITLG PRSS8 PRSS27 HAVCR1 IL16 REN MERTK MMP7 TF XCL1 MMP12 SORT1 IL18 CCL3 SERPINA12 TNFRSF10A TNFRSF11A PTX3 THPO
Column: 41537_2025_633_MOESM1_ESM.pdf-17-TNFRSF13B

Genes (14): LPL BOC PDCD1LG2 ACE2 AGRP VSIG2 VEGFD TEK AMBP MARCO TNFRSF10B SELPLG IL6 CTSL
Column: 41537_2025_633_MOESM1_ESM.pdf-18-SLAMF7

Genes (14): PARP1 DECR1 CD84 STK4 SRC CCL17 CEACAM8 IKBKG CD40LG CTRC THBS2 GLO1 CA5A CXCL1
Column: 41537_2025_633_MOESM1_ESM.pdf-19-Biomarker

Genes (21): LEP SORT1 IL4R TGM2 ADAMTS13 IL36R THPO IL16 SOD2 PDCD1LG2 IDUA REN PAPPA IL1RN HMOX1 ITGB1BP2 VSIG2 SPON2 HAO1 ADM CD4
Column: 41537_2025_633_MOESM1_ESM.pdf-20-ANGPT1

Genes (20): MERTK TEK AMBP PGF SLAMF7 VEGFD LPL PRSS8 IL18 XCL1 HAVCR1 MMP7 AGRP IL6 MMP12 DCN IL27 BOC TNFRSF13B IL17D
Column: 41537_2025_633_MOESM1_ESM.pdf-21-FABP2

Genes (13): CCL3 SELPLG KITLG TNFRSF10A PTX3 TF PRSS27 SERPINA12 MARCO TNFRSF11A PRELP TNFRSF10B CTSL
Column: 41537_2025_633_MOESM1_ESM.pdf-22-ACE2

Paper: PMC12167380
